Gene lists read by software from the paper's tables and supplementary files (Rummagene). Names were converted to human gene symbols, whatever the organism studied; row order is not kept.

Genes (10): ACE AGTR1 CASP3 CRP F3 HIF1A MPO NFKB1 PPARG TNF
Column: fphar-16-1625482.nxml-TABLE_2-Gene

Genes (6): ACE AGTR1 CRP F3 MPO TNF
Column: fphar-16-1625482.nxml-TABLE_2-Target

Genes (777): ABAT ABCB1 ABCC1 ABCC9 ABCG2 ABL1 ACACA ACACB ACE ACHE ACP1 ACVRL1 ADAM10 ADAM17 ADAMTS5 ADCY5 ADCYAP1 ADK ADORA1 ADORA2A ADORA2B ADORA3 ADRA1A ADRA1B ADRA1D ADRA2A ADRA2B ADRA2C ADRB1 ADRB2 ADRB3 AGPAT2 AGTR1 AHR AKR1A1 AKR1B1 AKR1B10 AKR1C1 AKR1C2 AKR1C3 AKR1C4 AKT1 ALDH2 ALK ALOX12 ALOX15 ALOX5 ALOX5AP ALPG ALPL AMPD3 AMY1A ANPEP APEX1 APOB APP AR ARG1 ASAH1 ATM ATP1A1 ATP5F1B ATR AURKA AURKAIP1 AURKB AVPR1A AVPR2 AXL BACE1 BACE2 BAZ2A BAZ2B BCHE BCL2 BCL2L1 BDKRB1 BIRC2 BLK BMP1 BMX BRAF BRD4 BRPF1 BTK CA1 CA12 CA13 CA14 CA2 CA3 CA4 CA5A CA5B CA6 CA7 CA9 CALCA CALCRL CALM1 CAMK2B CAPN1 CASP1 CASP3 CASP6 CASP7 CASP8 CASR CAT CAV1 CBR1 CCKAR CCNB1 CCNB3 CCND1 CCND3 CCNE1 CCNE2 CCNT1 CCR1 CCR3 CCR4 CCR5 CD38 CD40LG CD81 CDC25A CDC25B CDC25C CDC7 CDK1 CDK2 CDK4 CDK5 CDK6 CDK7 CDK8 CDK9 CECR2 CES1 CES2 CFD CFTR CHEK1 CHEK2 CHRM1 CHRM2 CHRM3 CHRM4 CHRM5 CHRNA2 CHRNA4 CHRNA7 CHRNB1 CHUK CISD1 CLK1 CLK2 CLK3 CLK4 CMA1 CNOT7 CNR1 CNR2 COL3A1 COMT COQ8B CPA1 CPB1 CPT1A CPT2 CREBBP CRHR1 CRP CSF1R CSK CSNK1D CSNK1G1 CSNK2A1 CTRB1 CTRC CTSB CTSC CTSD CTSE CTSG CTSK CTSL CTSS CTSV CXCR1 CXCR2 CXCR4 CYP11B1 CYP11B2 CYP17A1 CYP19A1 CYP1A1 CYP1A2 CYP1B1 CYP26A1 CYP26B1 CYP27A1 CYP2C19 CYP2C9 CYP3A4 CYP51A1 CYSLTR1 DAGLA DAO DAPK1 DBF4 DGAT1 DHCR7 DHFR DHODH DNASE1L3 DNM1 DPP4 DRD1 DRD2 DRD3 DRD4 DRD5 DUOX2 DUSP3 DUT DYRK1A DYRK1B DYRK2 DYRK3 EDNRA EDNRB EEF2K EGFR EGLN1 EIF4A1 EIF6 ELANE ELK1 ENPP2 EP300 EPAS1 EPHA1 EPHA2 EPHA3 EPHA4 EPHA5 EPHA6 EPHA7 EPHA8 EPHB1 EPHB2 EPHB3 EPHB4 EPHB6 EPHX1 EPHX2 ERBB2 ERCC5 ERN1 ESR1 ESR2 ESRRA ESRRB EZR F10 F11 F2 F3 F7 FAAH FABP1 FABP2 FABP3 FABP4 FABP5 FADS1 FAP FASN FBP1 FCER2 FDFT1 FEN1 FFAR1 FFAR2 FFAR4 FGF1 FGF2 FGFR1 FGFR2 FGR FKBP1A FLT1 FLT3 FLT4 FNTA FOLH1 FPR1 FTO FYN G6PD GABRA1 GABRA2 GABRB3 GABRG2 GBA1 GCGR GCK GHSR GLO1 GLRA1 GLUL GPBAR1 GPR35 GPR55 GPR84 GPR88 GRIA1 GRIA2 GRIK1 GRIK2 GRIN1 GRIN2A GRIN2B GRK2 GRK3 GRK5 GRK6 GRM1 GRM2 GRM4 GRM5 GSK3A GSK3B GSR GSTA1 GSTM2 GSTP1 GYS1 H1-0 HAO1 HCK HCRTR1 HCRTR2 HDAC1 HDAC10 HDAC11 HDAC2 HDAC3 HDAC4 HDAC5 HDAC6 HDAC7 HDAC8 HDAC9 HIF1A HMGCR HMOX1 HNF4A HNMT HPGD HPGDS HPSE HRH1 HRH2 HRH3 HRH4 HSD11B1 HSD11B2 HSD17B1 HSD17B14 HSD17B2 HSD17B3 HSP90AA1 HSP90AB1 HSP90B1 HSPA5 HTR1A HTR1B HTR1D HTR2A HTR2B HTR2C HTR3A HTR4 HTR5A HTR6 HTR7 HTT ICAM1 IDH1 IDO1 IGF1R IGF2 IGFBP1 IGFBP2 IGFBP3 IGFBP4 IGFBP5 IGFBP6 IKBKB IL1B IL2 IL4 IL6 IL6ST IMPDH1 IMPDH2 INSR IRAK4 IRF1 ITGA4 ITGAL ITGAV ITGB1 ITK JAK1 JAK2 JAK3 KCNA3 KCNA5 KCNH2 KCNK3 KCNMA1 KDM1A KDM4C KDM4E KDR KEAP1 KIF11 KISS1R KIT KLK1 KLK2 L3MBTL1 L3MBTL3 LCK LDLR LGALS3 LGALS4 LGALS8 LGMN LIMK2 LIPC LIPE LIPG LNPEP LRRK2 LSS LTA4H LTB4R LYN MAOA MAOB MAP2 MAP2K1 MAP3K12 MAP3K14 MAP3K5 MAP3K8 MAP4K4 MAPK1 MAPK10 MAPK11 MAPK13 MAPK14 MAPK3 MAPK8 MAPK9 MAPKAPK2 MAPKAPK5 MAPT MARK1 MBD2 MC4R MCHR1 MCL1 MDM2 MDM4 ME1 MELK MET METAP1 MGAM MGLL MGMT MIF MKNK1 MKNK2 MLYCD MME MMP1 MMP12 MMP13 MMP14 MMP16 MMP2 MMP25 MMP3 MMP7 MMP8 MMP9 MPG MPI MPO MT-ND4 MTNR1A MTNR1B MTOR MTTP MYLK NAE1 NCOA1 NCOA2 NEK1 NEK2 NEK6 NFE2L2 NFKB1 NLRP3 NOS1 NOS2 NOX1 NOX4 NPC1 NPC1L1 NPY5R NQO2 NR1D1 NR1H2 NR1H3 NR1H4 NR1I2 NR1I3 NR3C1 NR3C2 NR4A1 NTRK1 NUAK1 ODC1 OPRD1 OPRK1 OPRL1 OPRM1 OXER1 OXTR P2RX3 P2RX7 P2RY1 PAK4 PANK3 PARP1 PARP2 PARP3 PARP4 PDE10A PDE1C PDE2A PDE3A PDE3B PDE4A PDE4B PDE4C PDE4D PDE5A PDE7A PDE8B PDE9A PDGFRA PDGFRB PDK1 PDPK1 PFKFB3 PGF PGK1 PGR PI4KB PIK3C2A PIK3C2B PIK3CA PIK3CB PIK3CD PIK3CG PIK3R1 PIM1 PIM2 PIM3 PKN1 PLA2G10 PLA2G1B PLA2G2A PLA2G4A PLA2G5 PLA2G7 PLAA PLAT PLAU PLCG1 PLG PLK1 PLK4 POLB PON1 PORCN PPARA PPARD PPARG PPIA PPP1CA PRCP PREP PRKCA PRKCB PRKCD PRKCE PRKCG PRKCH PRKCI PRKDC PRSS1 PSEN1 PSEN2 PSMB5 PSMG1 PTAFR PTGDR PTGDR2 PTGER1 PTGER2 PTGER3 PTGER4 PTGES PTGES2 PTGFR PTGIR PTGS1 PTGS2 PTK2 PTK6 PTPN1 PTPN11 PTPN2 PTPN6 PTPRC PTPRF PTPRS PYGL QPCT RAF1 RARA RARB RARG RASGRP3 RASSF1 RBP4 RELA REN RET ROCK1 ROCK2 RORA RORB RORC RPS6KA1 RPS6KA2 RPS6KA3 RPS6KA5 RPS6KB1 RXRA RXRB RXRG S1PR1 S1PR2 S1PR3 SAE1 SCD SCN10A SCN2A SCN4A SCN9A SERPINA6 SERPINE1 SGK1 SHBG SHH SIGMAR1 SIRT1 SIRT2 SLC10A1 SLC10A2 SLC16A1 SLC18A3 SLC1A3 SLC22A12 SLC22A6 SLC28A2 SLC29A1 SLC2A1 SLC5A1 SLC5A2 SLC5A4 SLC6A15 SLC6A2 SLC6A3 SLC6A4 SLC6A9 SLC9A1 SMO SNCA SOAT1 SOAT2 SPHK1 SPHK2 SQLE SRC SRD5A1 SRD5A2 SREBF2 ST6GAL1 STAT3 STAT6 STS SYK TAAR1 TACR1 TACR2 TACR3 TAS2R31 TBK1 TBXA2R TBXAS1 TEK TERT TGFBR1 TGM2 THRA THRB TK1 TLR4 TLR9 TNF TNKS TNKS2 TNNC1 TOP1 TOP2A TP53 TP63 TP73 TRAP1 TRHR TRPA1 TRPM8 TRPV1 TSPO TTK TTR TUBB1 TUBB3 TXK TYK2 TYMS TYR TYRO3 UGCG UGT2B7 UTS2R VCP VDR VEGFA WEE1 XDH XIAP XPO1 YES1 YWHAG
Column: DataSheet1.xlsx-Table_S3-Unnamed_4

Genes (103): ACE ACE2 ACTL7A ACTL7B ADAMTS13 ADORA2B ADRB1 ADRB2 AGER AGT AGTR1 AGTR2 ALB AMBP APOL1 AQP2 ARRB1 ASCL1 ASCL2 BMP5 BMP7 BRD4 C1QA C3 C3AR1 C5AR1 CA3 CA4 CALCA CASP3 CCL2 CCN2 CD9 CDKN2A CFL1 CHGA CRIPT CRP CST3 CTNNB1 CYCS CYP3A4 CYP3A5 CYP4A11 DUSP5 EDN1 F2 F3 FANCM FHL2 FKBP3 FOXP3 GSTM1 HAVCR1 HIF1A HMOX1 IL10 IL17A INS KLF15 KLF2 LCN2 MAP3K7 MPO MTHFR MYH9 NAGLU NFE2L2 NFKB1 NPHS1 NPHS2 NPNT NPPB NR3C2 NT5E PABPC4L PCDH10 PIGF POSTN PPARG PTGER1 PTGER4 RAC1 RARRES2 RBP4 S100A9 SIRT6 SOCS5 SOD1 SYNPO TGFB1 THBS1 TMIGD1 TNF TRAF6 TRIM31 TUG1 UBE2D3 USP25 VEGFA WNT3A WNT4 WNT6
Column: DataSheet1.xlsx-Table_S4-Supplementary_table_4_Identified_targets_associated_with_HN_by_Drugbank_TTD_DisGeNET_and_GeneCard

Genes (26): ACE ADORA2B ADRB1 ADRB2 AGTR1 BRD4 CA3 CA4 CALCA CASP3 CRP CYP3A4 F2 F3 HIF1A HMOX1 MPO NFE2L2 NFKB1 NR3C2 PPARG PTGER1 PTGER4 RBP4 TNF VEGFA
Column: DataSheet1.xlsx-Table_S5-Supplementary_table_5_The_26_intersection_targets_from_SJZT_active_components_targets_and_HN_targets

Paper: PMC12504327
